Paper: PMC7862274
Gene lists read by software from the paper's tables and supplementary files (Rummagene). Names were converted to human gene symbols, whatever the organism studied; row order is not kept.

Column: 41419_2021_Article_3430.nxml--Antibody
Caption: BioSpectrum gel imaging system (Bio-Rad, Hercules, CA, USA). All antibodies were shown in Table **2**  Antibodies for western blot assayCD63CD9Calnexinα-SMAOCNGDF-10FGF-2VapBGAPDH
Genes (5): BGLAP, CD63, CD9, FGF2, GAPDH
